Gene lists read by software from the paper's tables and supplementary files (Rummagene). Names were converted to human gene symbols, whatever the organism studied; row order is not kept.

Genes (7): CD4 CD68 CD8A GFAP MOG NEFH TNFAIP3
Column: BPA-31-283.nxml--Antigen
Caption: of used antibody, the working dilution and the postfixation method are reported in Table **2**  List of antibodies used for neuropathological characterization of human post‐mortem snap‐frozen brain tissue by Immunohistochemistry (IHC) and immunofluorescence (IF). Abbreviations: MOG = myelin‐oligodendrocyte glycoprotein; MHC II = major histocompatibility complex class II molecules, GFAP = glial fibrillary acidic protein; NEFH = neurofilament heavy chain; PFA = paraformaldehydeMOGMHCIIA20CD4CD8CD68CD20GFAPNEFH

Paper: PMC8018032
